Paper: PMC9029019
Source: Rummagene, which extracts columns of genes from supplementary tables. Genes are given as human symbols even where the study used another organism, and not in the table's order.

Column: CTM2-12-e797-s001.docx-0-Gene
Caption: Supporting Information  Click here for additional data file
Genes (44): NR1D1, STK38, HIF1A, CDK7, ICAM1, CYP2R1, STX6, SENP3, TXNIP, RNF10, UBAP2, ITGB1, SEPTIN1, SENP1, TP53, SENP7, TMPO, TFE3, BAG3, NMRK2, VPS18, PIAS3, ITGB3, PIAS1, SELP, SENP5, ESCO1, VEGFA, SENP2, NIBAN2, SENP6, UBE2I, MET, MYO6, AR, PIAS2, MMP9, MMP2, SH3GL1, REV3L, ICAM2, ACCS, CD44, SELE

Column: CTM2-12-e797-s008.docx-0-Gene
Caption: Supporting Information  Click here for additional data file
Genes (5): HIF1A, MET, TRPM1, ACCS, RNF10

Column: CTM2-12-e797-s010.docx-0-Gene
Caption: Supporting Information  Click here for additional data file
Genes (6): TUBA4B, MET, HIF1A, VPS18, RNF10, NMRK2
